Source: Rummagene, which extracts columns of genes from supplementary tables. Genes are given as human symbols even where the study used another organism, and not in the table's order.

Genes (6): BNIP3L, DYSF, GBP5, KLF6, LASP1, PCBP1
Column: 41467_2024_49245_MOESM1_ESM.pdf-1-Gene_Name

Genes (7): CASP4, GBP1, GBP2, GBP4, GBP5, MARCO, STAT1
Column: 41467_2024_49245_MOESM1_ESM.pdf-5-Gene

Genes (150): AAK1, ACOT13, AGMAT, ALDH1A1, ANKRD13A, ANKRD22, APOL1, ARG1, ATG3, ATP1B3, ATP6V0E1, BATF2, BNIP3L, BRSK1, BTBD9, BTN3A1, C19orf25, CALCOCO2, CALML4, CAPS, CASP4, CCNA1, CCR2, CCR7, CD74, CDKN2A, CERKL, CHFR, CHI3L2, CLEC1A, CLEC7A, CREB5, CWH43, CYB561, DBI, DEPDC5, DESI1, DHRS9, DMXL2, DNAI7, DUSP3, DYSF, EBF1, EFR3A, EIF4E3, EPB41L3, EPG5, ETV7, FAT4, FCGR1A, FCGR2B, FCRL3, GBP1, GBP2, GBP4, GBP5, GBP6, GJA9, GLRX, GSTK1, GZMA, HECW1, HLA-DPB1, HLA-F, HLA-G, HM13, HSPE1, IER3, IMPA2, INHBE, KLF2, KLF6, KPNB1, LACTB, LASP1, LHFPL2, LINGO2, LIPN, LPAR6, LYSMD2, MAK, MAP6D1, MAP7, MCL1, MRPL44, MS4A6A, MTHFD1L, MTHFD2, MYOF, NAT1, NFKBIB, NPC2, OR9Q1, ORM1, PCBP1, PDE7A, PDK4, PGA5, PGM5, PIGU, PLCXD2, POLB, POMP, PPP1R3D, PRCP, PRDM1, PSMA4, PSMB10, PSMB3, PTPRE, RAB5IF, RAC1, RBCK1, RBM12B, RBMS1, RNASEL, RNF19A, SCARF1, SEC23B, SEPTIN1, SEPTIN4, SERPING1, SLC16A6, SLC7A6, SMIM14, SNRPD2, STAT1, TAP1, TAPBPL, TAS2R39, TEC, TENT4B, TLR7, TMC6, TMCC1, TMEM51, TMEM8B, TNFRSF14, TRAFD1, TRIB2, TYROBP, UGP2, USP15, USP17L2, USP47, VCPIP1, VPREB3, WDR33, WSB2, ZMYND15
Column: 41467_2024_49245_MOESM7_ESM.xls-SuppData4-Gene

Paper: PMC11164910
